Paper: PMC3699387
Source: Rummagene, which extracts columns of genes from supplementary tables. Genes are given as human symbols even where the study used another organism, and not in the table's order.

Column: 1476-4598-12-66-S1.doc-0-genes
Caption: to assess the specificity of the amplified PCR products. The PCR primer sequences for HIF-**1**  Additional file 1: Table S1Primers for real-time PCR  Click here for file
Genes (7): GAPDH, SHH, GLI1, VEGFA, SMO, PTCH1, VIM
